Paper: PMC12721125 (part 45 of 164)
Source: Rummagene, which extracts columns of genes from supplementary tables. Genes are given as human symbols even where the study used another organism, and not in the table's order.

Column: peerj-13-20467-s006.xlsx-c5_go_v2023_2_Hs_symbols-Unnamed_108
Genes (1416): STK3, CCND2, LRRTM2, OPN1LW, SRRM1, KCNK4, BCAR1, SERPINA6, FCHO1, ADCYAP1R1, ATP5MK, PKLR, BRMS1L, SULT1A4, CALHM1, OS9, HAND2, TLN1, IL17A, GSTM2, EDNRB, KRTAP10-9, AMACR, FCGR1A, TNF, ITGA6, PRPF6, GART, GRIA2, SMAD3, IRAG2, NDUFS4, CPSF3, KCNJ10, CAPRIN2, SP3, TIMM29, RAMP1, JAM2, CPEB4, SLC26A5, MELK, GFRAL, VCP, ATP1A1, HDAC9, OTOP1, CENPE, CAPN3, MTMR8, ARFIP2, FAM110A, BPY2C, NR2F2, MYORG, FAT1, SLC22A8, TMEM98, TNR, LMOD3, FCGR2B, PARD3B, PHLPP1, CHMP4B, DDX5, CDC42EP4, TYW2, POU4F2, PIK3R2, KAT5, NANOS2, SMCHD1, ZMPSTE24, HMOX2, CUL4A, POM121L2, PTPRN2, GAS2, HIF1A, GALNT2, DAGLB, YTHDF3, MAPK3, COX15, EGR3, GCNT1, HSPA14, ARK2N, MNX1, PDGFRB, ATP6AP2, NFKBIA, CD320, COL1A1, SPINK5, PTPRS, PLXNB3, CNOT1, SMO, CSF1, RAB29, TFRC, VTI1B, SERPINE1, SNCAIP, NXT1, C2CD5, SAMD4A, CAMK2G, SEMA3B, RAC2, MTRF1, LDLRAP1, IMPG2, NDUFA8, HTR2C, GRK4, G6PC1, BACE1, PHB2, PRMT5, KPNB1, TRMT13, L3MBTL3, MAIP1, MDH1B, APOH, ATP4B, ZBP1, TSLIG2, NMT1, CYREN, PHF2, TENT2, AQP3, TP53, H2AX, SPDYA, ATP8A1, CNTNAP1, CORO1A, ASIC4, CHP1, SLC15A2, PAQR8, SNAPC1, GOLT1B, RRM1, NPFF, OPRD1, RYR2, GLG1, MUC1, DAPK2, PEX13, MAPK1, S100A12, NEK7, FZD5, QRICH2, RAB10, CLDN11, COTL1, TREM2, RARRES2, CD300LF, CORO2B, GRPEL1, LCK, SNCB, P2RY6, GABRG2, NECTIN2, ARHGEF2, MBTPS2, DNM2, CDK6, RPA2, LPCAT1, CDKL3, RAP1B, PPIAL4A, GBA1, SCGB2A2, TGFBR1, MGLL, TRABD2B, TIMELESS, WNT1, BOD1, CDH5, CCDC170, CAV1, ENSA, NUB1, DLC1, BRCA1, CLCA4, PIK3CG, SLC25A18, RERE, CDSN, PKM, KLF10, CCDC47, HSP90AA1, ZNHIT1, HTRA4, SLC11A1, IRF1, GID8, DNAJB14, TERB1, IL10, NAPRT, PTPN1, RAB7A, ARL6IP5, TBX19, CHKB, DVL3, RACK1, RAB30, NOTCH1, PTPA, SIRT1, CTNNA2, JUP, SIX1, JADE2, CDH17, GLRA2, NRROS, FGFR2, FOLR1, PDE4B, SPN, VSIG4, MICALL1, DHX34, TRAPPC10, GCG, LAMP2, EML6, GRIN2B, MCM6, PLEKHJ1, RPP25, KAT2B, RAB7B, TUBG2, TECTA, MAPK14, STOX1, CCL22, VKORC1, ERN1, CTR9, CHD7, SALL1, FZD9, PRKD2, DAB1, C10orf71, NGDN, RGMA, SULT1A1, MAX, CLTA, NDUFA1, TIGAR, HJURP, AKR1C4, EXOC8, DDX21, CRYBA4, CXCR6, IGF2, PLSCR1, SRPK1, HTR1A, PLCL2, ENC1, CD244, ITGB7, GRIN3B, ATP9B, RNF41, GJB6, ARPC5L, PCCB, CLC, SLC39A4, MAPK11, THBS1, BBS12, SIAH2, ASIC2, PAX5, BDKRB2, PLA2G3, UGCG, F2, LTA, GATA6, NEO1, METTL16, PFKL, CYP1A1, SLC13A1, SERPINE2, CD3E, MYOZ1, SSR4, SLAMF6, IL33, BHLHE22, RXRA, DMRTC2, CR1, CD9, BECN1, BAG6, CEACAM1, NAA15, PNKD, DLG1, HAPLN3, TNP1, IFNA2, EPS15, GPRC6A, CCDC39, TMEM59L, PRKCG, OSBPL8, RALB, CSF1R, RHOB, HMX3, IL4R, CDK2AP1, COL25A1, EDF1, KCNG2, UFL1, CCM2, PPM1A, IFNE, CHRNA9, MAD2L1, SLC25A4, SPRY1, GRIN2C, MYH8, TP63, LTBP4, HSF1, DHX33, CSDE1, HLA-DRA, TRPM4, ELK1, OSCAR, CEBPB, NLRP12, PRKAA2, EMX1, SFRP1, SNAP25, DTNBP1, REEP6, CTSG, MAPT, COG8, HDAC4, MET, PITPNM1, WAS, SLC36A3, SHMT1, FOXL2, DAG1, ODAD3, HIBCH, LRRN3, SLC30A10, PTGR3, CXADR, PRIMPOL, RBP2, DYNLL1, CDK15, TP53INP2, PIK3R3, EPB41, PPP1R3E, SYT10, RIMS1, MYBBP1A, KITLG, XIAP, FN1, NTRK2, RAF1, BST2, INHBA, KIF20B, PWP1, PRDX6, CHRM1, KCNJ5, TEN1, CHRNA7, ADRA2A, DENND4C, PKD2, MYH6, PTEN, KIT, HMGB1, NPPA, ARRB1, B3GAT2, MYF6, GNL3L, LYN, MYO7A, SLC6A15, DOCK11, PSMD11, NCAPH, SLC36A2, DAB2IP, VIL1, PPP1R15B, CHFR, PIM2, DPF1, SLC38A10, MLXIPL, POLR3E, HPN, DIO2, RGS12, MAP2K1, PEX2, DENND1B, FMN1, C4BPB, F2RL1, HSD17B1, FGF8, EXOSC10, CD2AP, SORT1, PFN4, RNASEL, NDUFB8, FXN, TPM1, RIPOR2, CCL5, ASXL3, ADCK1, TRH, SPAG6, TFAP2A, ALG5, IFNA17, DNALI1, B3GALT1, HYAL2, RPL36, ATP5PB, USP26, PTH2R, RAD50, MAPK8, LGALS9, TNFSF18, CCDC42, HAVCR2, TLR3, MIS12, EVC, MAPRE2, ROCK1, FFAR3, USH1C, CDK5, SLC2A3, NOG, S100A16, CDK5R1, SYPL1, ZDHHC7, SIRT2, GNAI2, PRKACA, SLFN14, PCSK1N, FFAR4, CAD, CENPT, H2BC9, IHH, LIMD2, GCSAML, EDN1, METTL18, IGF2BP2, ARCN1, ATP6V0C, KIF18B, L1CAM, SLC4A1, GNAT2, LOC102724560, CBL, BARX1, DDIT3, PAXIP1, FOXJ1, DPF2, ERAP1, RPS6, HES7, LPIN1, HOMER1, ALOX5AP, CCNP, PACSIN2, RNF207, CYFIP1, RC3H2, LOXL3, RBM39, C5AR1, BEST1, NCKAP1, DONSON, WFS1, MTMR2, ATG14, ASB15, CD4, AR, KRT77, RANBP3L, DTX3L, HEXB, CSPG4, PLEKHA4, PSEN1, KLK14, NKX2-2, RNF135, SNX30, PLA2G2E, PCM1, PKD1L1, MTMR9, CHRM2, F2RL2, GBP2, PRDM14, NLRP2, PID1, HOXA11, WIPI1, BNIP3, ARHGAP30, LRAT, C6, C1QTNF4, MCU, FOXP1, CCNT2, TM6SF2, TTK, PTPRM, CCL19, TIAL1, RRM2, MYO1C, PPP1R9B, EEF1A2, GPKOW, BAX, GATA3, USP46, CDH23, PPARGC1A, SDE2, ATRX, CRYL1, SCN5A, LHFPL5, TRHDE, STAT3, COX7A2L, CHRNA2, FIS1, NDUFV1, OR2A12, RPL21, ATP6V0A2, SMARCA4, CMA1, RETN, GPR35, RFX3, PELI1, MLF1, IL22RA1, TLR9, NR4A2, GUCY1B1, TPO, EIF1B, FGG, SNCA, RNASE9, UCN, PUS1, ZC3H12A, BAZ1B, RAET1E, WBP1L, NODAL, LAMA5, NEU4, TBX20, RAD51C, MYH9, TOM1L1, HMGCS2, PAQR3, COX8A, CFHR5, PEX5, SRCAP, RAD21, USP50, ATP2B3, MMP9, CD80, ERP44, LMLN, DLL1, FGB, CRABP2, SYNJ1, LHCGR, DUSP10, TMEM53, NEDD4L, C2CD3, RPL8, EXTL1, KPTN, SLC25A29, SLC6A4, FYN, TANK, MAVS, SMARCC1, FGD1, MNS1, SETSIP, PPP2R1A, SLC2A8, CASQ2, CGA, ATRAID, FYB2, TBX21, PBX1, OGT, NR2E1, KCNJ8, CHRNB4, HCK, AXL, MECOM, BAD, CARMIL1, ATP10B, PATJ, TERF1, CSTF2, MAP1LC3B, CDO1, IGFBP2, CCL7, ULK2, FARP2, GALNT10, HERPUD1, ANPEP, NR1H3, CDKN1B, KCNB2, ARHGAP6, INVS, BOK, MYD88, BCL3, WNT10B, IL6ST, PLCD1, UBXN2B, ATL1, MCM2, CHMP4A, INHBC, LAG3, PCBD1, SDHC, CYP39A1, DSC2, FOXG1, GEMIN4, ATG7, CARD8, TRIB3, ARHGAP4, CYP11B1, SLC35D2, CEP63, SEMA4C, NUSAP1, CCL17, OC90, NPS, ANKRD9, ZKSCAN3, HOXA7, NEDD4, AKR1C2, THOC1, B4GALT1, GSK3B, CLPX, CILK1, SREBF1, SHLD1, FBN1, SCRIB, DNAH11, RARB, ENG, CXCL17, F2RL3, DMPK, REM1, MESP1, MAGI2, RPS24, SYMPK, LCAT, BRD8, DSCAM, CYP26B1, FGFR4, ZBED1, TRPS1, DGKQ, FUT1, SLC3A2, IFITM2, RECK, CHM, CALM1, KCNA6, S100A8, PTPRC, TRDN, HLA-DQB2, GABRA1, NPHP3, NOS3, SLC12A2, TM9SF2, CSTB, EFNA5, CYCS, FBXO38, SLC4A9, NCOA2, MDK, GLIPR2, CST3, CCL25, GOT2, DLX5, MAP3K7, RAB27A, LRPPRC, FCRL5, PICALM, EMILIN2, SCN10A, CEP295NL, POLG, SMARCE1, COLGALT1, CCL23, CRYAB, KCNE1, VDAC2, THBS2, RAPGEF2, CLIC4, CHRNA4, PFN2, CYBB, GSK3A, CPAP, CNTN5, STMN1, CASP12, ROBO1, MAML2, CD27, NDUFAF1, LSM1, PDE2A, SLAMF1, CXCL11, CKAP5, LRRK2, DECR1, MAP3K4, CHMP5, FIMP1, SEMA3C, MBP, MYH14, BET1, EGR2, ARMH3, BRD4, NPM1, EHD1, KBTBD2, SPTBN1, YY1, ITGA5, OR8I2, NLRC4, GHR, BAIAP3, NIT2, HAO1, HLA-DPB1, FBP1, ONECUT1, STRAP, LGALS3, SLC17A7, TADA2A, PRIM1, INSL3, PRKACB, RAN, CYRIB, NARS1, CDY2A, IFT52, ULK1, RELA, MYOD1, CD63, PPM1F, OPHN1, EGF, KDR, CTSH, LCE6A, BRINP1, DAAM2, RBP4, CASP8, CCDC187, CFAP70, SLC8B1, CDC14B, DAB2, ATP13A4, TLX3, DMD, LITAF, OPN1MW, UBR4, MAFK, BARHL2, PTPRN, MED1, FLT3, NOS1AP, KDM2B, ZFYVE27, BMP2, DKK1, PCSK6, CDC14A, FKTN, SLC6A3, PRKCD, CLCA2, SHLD2, SYNPO2L, FBXL14, OTOA, OTUB1, RSAD2, ITGAV, BMP8A, TRPV2, SDC4, ZP3, GATA1, FCRL3, CHI3L1, BTK, TBX3, MYO5A, KSR2, TBX2, KCNC2, GBX2, WDR37, PLA2G2D, DLX3, SNAP91, POLR2M, CACNA1B, IL10RA, LMNA, DPH3, MYH7, RBP1, CD300A, ERCC1, DTD2, USF3, LY6G6D, XRCC5, CFL1, CCSAP, CNOT10, CTPS2, IRGM, CHDH, PIK3R1, CABS1, SOD1, PITPNM2, UBE2K, CCR1, SLC4A7, CEP295, BCAS3, NKX3-1, DEFA6, IRS1, GPER1, BCL6, H2AL3, SMG5, GPR158, SLC24A3, SPAST, FOXO1, PCDHA8, CDC25C, SLC24A4, SUB1, GNG5B, SULF1, KCNIP3, GDPD3, IRF4, DKKL1, MACROH2A1, TBC1D20, GALP, EREG, PLXNB2, GPRC5A, ENTPD1, RNASE7, CLEC4E, IL13, GLI1, SLC2A1, CCNF, BLM, SPACA9, BMP5, CPNE6, ANGPT1, APOD, RPL5, NPSR1, IFT20, MRPL27, CACNA2D3, GAS2L1, BHLHE23, MAST4, MICB, KATNB1, CEMIP, SRD5A2, SAA1, LPXN, PRKAA1, CCL1, IFNA1, GALNT18, UGT8, VIPAS39, DNAI2, SMPDL3A, CLCN3, OLFM4, SBDS, PHYKPL, SHC2, RBM14, HIF1AN, OR13A1, IL18RAP, FXYD4, TBP, LUM, WNT4, AVIL, NAGK, TH, ING1, BAK1, SNAI2, PRND, PLA2G7, HOXC13, FOXF2, NR2E3, DPM1, F11R, KIF4A, FN3K, MAS1, TTLL1, CDH1, EDNRA, DHCR7, STAP1, MCM9, PRKAR2B, IL1A, CD44, NEK6, SIRPA, BTNL2, PLPP2, ITPKC, KLF15, EXOSC4, RORA, PARP10, LRRC8A, CCDC61, COL4A4, FRY, EPHB4, HNRNPAB, CX3CL1, RANBP2, NCSTN, RTEL1, ENO1, FUT4, IL12A, SEMG2, GARRE1, CCDC3, ROS1, TLR4, INPP5B, NIN, BMPR2, GTPBP4, RAB3A, BATF3, KCNT2, IL23A, FBXO4, ARC, MYO6, RTF1, IL2, CD36, RPL7L1, IFT80, COL5A1, DHRS7C, TPX2, CCAR2, CADM1, CARD18, DRD4, LRRC10, VEGFC, COPA, UBL4A, AZIN1, FBXW7, WASHC5, C2CD2L, MSL3B, PRKCB, SRARP, SELENOF, KCNH7, PKIB, EPHB2, RPGRIP1L, PLXND1, BMP10, KLHL6, USP6NL, ITIH4, BSG, CYTH3, GABRQ, FBXO9, CAP2, GCM1, SLCO2A1, SYNE1, GPI, GDF3, CCL21, BBS7, CSNK1D, VAMP7, TERF2, LILRB2, HERC2, DRD2, DHX30, IPO11, LMNB1, CDC42, TWIST1, NME5, TRPM5, FLCN, PKHD1, SLC45A3, SLC26A4, LZTS1, H4C14, FOXK1, WNT3A, SPMIP6, USP4, MRM2, CSNK1A1, DGKE, TGFB1, PRKAG2, CALR, ECI2, GOLGA1, ORC3, ESRRB, SLC15A4, TRAF6, FANCD2, HGF, USP34, SRGAP2, CRHBP, C1QTNF3, DNAJB2, NOS1, TRIB2, TPCN2, HGFAC, SCP2, METTL3, TENM1, KCNB1, TAF7L, RTN4, DHDH, BAZ2A, DHFR, PRAP1, ITGA3, LUC7L, EP400, CSNK2A2, CCNE1, EDA, CLEC4A, ARPC1B, COLQ, MRPS35, SMARCD1, MYRIP, RLN1, IL19, MALSU1, B9D1, JUNB, STAT5A, NTF3, SOSTDC1, RAP2C, TLR8, DEFB1, OR13F1, TEK, GIP, HSPA1A, PRPF31, SCN11A, ARRDC3, TYRO3, IMPDH2, CXCL10, DPP4, SLC17A6, FGF2, SLC26A6, KLF4, KCNIP2, CDK2, ATP6V1E1, CADPS2, IL7, E2F5, FER, CCN4, COX17, RPL3L, H3-3A, DCTN2, FXYD1, IGFBP7, SASH3, CDC6, BNIP3L, NEU3, GFI1B, BARD1, CD3D, ENTHD1, RCVRN, SRGN, CAMSAP3, DNMT3A, SGCD, CTNS, FOXA1, CD1D, TTBK2, CAB39, FKBP3, PRSS2, TSG101, KDM1A, KANK3, GPD2, SLC2A6, AURKA, PLA2R1, KCNE2, STX16, CAMK2D, TYROBP, COMMD1, AZIN2, RC3H1, ZDHHC2, SHMT2, CCN6, JUND, PTPN23, GNG10, DCTN1, URI1, SACS, NKAP, VPS16, NSFL1C, CDK1, BANF1, GADD45A, HOXD10, PYDC2, PDK2, ARHGEF15, IGSF9, PTK2B, INPPL1, OCLN, ZFX, KCNQ3, DDX50, WFIKKN1, CCDC88C, GSTP1, PCYT1A, EIF1, PTAFR, POU3F2, HDHD2, SRSF10, NOCT, NR1H2, GNA11, NFE2L2, NSMCE3, ELP3, HFE, IFNA21, STARD13, RNFT1, KCTD2, SLC17A9, SGCA, ITGB1, SRC, ASS1, GRK2, CARM1, LXN, PPP4R1, NSD2, BCR, GPR4, RPL13A, ZFPM1, ECT2, EEF1D, TMEM14A, BLTP1, CCDC38, FBXW5, TBCE, THRA, OVGP1, DNER, EIF3A, CEP68, DLG5, CDC23, OAS1, ATAT1, TRIM15, FAM170B, HAP1, NAGLU, LIPA, PMPCA, PSME3, ZBTB17, RNF183, INS, PNPLA8, OTULIN, SUCLA2, TAF6L, SLC27A4, HBE1, MRPS5, FOLR2, SELENOK, KASH5, KCNC1, STX17, DISC1, BRIP1, CAMP, ODF1, EPAS1, CDON, P2RX7, DDR2, RAD23A, HMG20A, DBH, RAB1B, LPCAT3, AVP, DCUN1D5, CD1A, CRIP1, GIMAP6, CLDN1, WDR75, NXF2, PMAIP1, LTC4S, TNFSF4, GBA2, CCDC88A, ASAP1, CCL4

Column: peerj-13-20467-s006.xlsx-c5_go_v2023_2_Hs_symbols-Unnamed_109
Genes (1394): SORBS1, TGFBR2, FGF10, PLEKHA5, FAT2, FFAR4, NECTIN3, CENPF, KLRC2, NPTN, RIPOR2, PCYT1B, TUNAR, BDNF, HSPA1B, CALR, FADD, PCBD2, MBD3, PARD6A, TRAF6, RALBP1, DHX36, RGN, DNM2, HIF1A, OR13G1, RPP30, VAMP8, FRMD7, GSN, PLXNC1, ERCC2, SLC26A7, CAMSAP3, DOT1L, SLC13A4, PPP2CA, COL26A1, MTM1, GSTO1, LRSAM1, OTP, CARD8, NDUFA10, WFS1, BGLAP, DPF2, CEP43, PUM2, MAD2L1BP, ARRB2, ADCK2, SETMAR, CHGA, SNAP29, VPS18, CDK20, STRA6, KRT1, SETD2, SLC39A5, VEGFC, H3-3B, GPC1, SNAPC2, NXF2B, GCNT3, DACT1, PRKD1, PTPN22, CDK7, PUS10, BOD1L1, SNAI1, NTAN1, C7, IRGM, TFAP2A, PRDM7, CDH1, CDC14C, STC1, CITED1, JADE3, BCAS3, RPGRIP1L, GPM6A, PTK2B, SLC36A4, ARF1, BAZ1B, FSTL4, STX19, PRKCD, METTL14, DRD3, GATA1, GPBAR1, ITGA7, GBP1, SELENOS, TWSG1, CCL5, LDLRAD4, ATP2B2, EPHB3, GABRR1, CCNE2, SOCS4, HDAC1, EHHADH, TYRO3, TGFA, CYP19A1, COP1, ENDOG, PIM1, MAP1B, PPT1, ZFYVE26, ARK2C, ANTKMT, FAM3B, EGR1, PLA2G15, GCDH, SLC45A4, KCNA1, ATP1A2, COL1A2, ENTPD2, SPRY2, RAPGEF2, DDI2, IHH, S100A9, TOP2A, MAPK13, HEY2, PPP1R3G, OGDH, SERPINE2, TWF1, PPP1R16B, SLC36A3, LYN, DRD2, CTDNEP1, KCNJ6, WASF2, ARPC3, PIK3CG, MCM7, TERB2, PINK1, LAMA2, PPM1D, GNG11, IGF2BP3, PTEN, TLR7, CLIC5, RD3, CYP11A1, SLC15A2, CRYBB1, PAX6, TRIM40, RAN, LNPEP, CDC42BPA, DSG2, CCN2, MAP3K5, ITGB2, XRCC5, LPAR1, CSF1, PMPCB, KIF2A, RYR1, IL34, RDH11, ALOXE3, PDGFA, ATAD1, UMOD, C1D, SYPL2, PRMT7, FGFR1, ARFGEF2, HGS, EVC2, VPS25, FFAR2, SPN, LPCAT2, DDX54, FER, GLA, GDF2, RAP1A, TMEM119, OTUB2, TBX20, KLF5, SLC12A3, MPIG6B, KRAS, HPSE, SUCLG1, IFT57, MAP2K6, BRPF1, VPS11, ARHGEF39, TACSTD2, PPARA, SLC18A1, H2BC11, POLG2, SESN2, UGT8, ZDHHC8, ATP6V0D1, RELA, SLC11A1, ISCA2, CTSH, NSMCE4A, PFKM, RRM2B, ZIC1, DLX3, C6, TADA2B, JCHAIN, HAVCR2, DDX51, TBC1D24, HHEX, CCDC57, TGFB2, NFIA, ENG, DIS3, NIBAN2, MAPK3, MICOS10-NBL1, MUS81, CYBA, CCN1, MYOG, TLR2, SLCO2B1, BTK, F2RL1, CDKN3, CCDC85C, EDAR, MYO7B, AZIN2, DNTTIP1, CYRIB, CDK10, BBC3, NUMB, HNF4A, LAMP1, WIPI2, LPCAT4, GRM6, CX3CL1, NKX6-1, HRG, CLEC4D, USP35, MRPL28, PLCG1, PAFAH1B1, EID1, OR13C2, TGFB1, DIRAS1, MAD1L1, SLC2A4, CCDC172, SOX11, HLA-DRA, APPBP2, ATP5PD, CASP3, CNTNAP2, SHOX2, CCM2, SLC17A7, BRD7, CIAPIN1, MIF, ATP11A, MAP2K3, PLCZ1, CR1L, TMPRSS6, CATSPERT, SIX4, GNLY, DMAP1, MED1, FURIN, KIF25, CYP11B2, SLC2A10, WNT3A, CORO1B, IFFO1, ZMIZ1, IGSF1, RBCK1, HTR2A, EPHB2, TOMM20, SNX5, ITGA6, TFAP4, TSFM, GALNT2, TYROBP, CORO7, CACNA1C, CAV3, KRTAP11-1, SET, DRAXIN, CORT, OR2A14, GCKR, ARMC10, IL1B, SPACDR, MID2, HDAC10, PIK3CD, TRPC1, NCF1, MATN1, RRH, ARHGAP31, GNA12, DMD, CD1B, BHLHE23, CPLX1, GFER, CCNG1, CYBB, PSME3IP1, NCR1, NUBP1, TRIAP1, EGFR, KCNC2, CISH, CLDN12, NF2, MCOLN1, CABP1, RAB9A, PPIAL4C, IFITM5, SLC25A19, STIM1, CD300A, PLXND1, ARRDC4, PCK1, GJC1, ITPR3, SULT1B1, DYNLT3, TEX9, CPNE6, ATIC, SLX1A, STATH, DLG1, CCDC62, CDA, CPSF4, HMGCL, MIDN, VCP, PPP5C, MDK, EP300, ARF4, SLC43A1, TRMT1L, WRAP73, EHD4, RPL13A, CDK5, GLI1, NLGN1, SOD2, NTHL1, SMPDL3B, ATP2B4, PCDHA9, RAD51D, LTA4H, PAX5, DIAPH1, NUDT15, GON7, TBX3, RASSF5, KCNG3, TPM1, NRCAM, TENT4B, INPP5D, KCNH2, MSC, S100A14, CIT, BRCA2, RFX6, CHRNA3, LYZ, RAB10, CTSA, C2CD5, SERPINA1, ERN2, KCNB1, HLF, BECN2, PTGER3, EIF2AK3, HSPA1A, PTX3, IL7R, ST6GAL1, CEP350, ARPIN, MTOR, NR1H3, SNX4, PACSIN3, SERPINA7, MYL2, CTNNA1, FUT7, DHPS, ANXA2, NSD3, PLB1, IPO13, CD40, ERBB2, RPL9, C2CD2L, KCNJ2, SLC25A46, KIF11, BAIAP2, NR3C1, FOS, PICK1, MTRF1L, CDK5R1, PVR, PKD2, PLAC1, CALM2, CELSR1, GADD45A, EZH2, MYO6, VPS35, DLAT, ARRB1, NPHP4, OFD1, DCN, RGCC, PBX1, SLC22A13, DCAF5, CUL5, TIMM44, IGL, FGF13, AKR1C3, ARHGAP40, SRC, TRPM8, PRKCI, LACRT, TSPAN32, TMED2, TBC1D7, HAPLN4, WFIKKN2, SPEF2, SULT1A2, HSD17B10, ATP5PB, NOX4, OTUD4, TKFC, NHP2, C3, CTNND2, GNG7, SMAD7, CEBPD, EXOSC5, MAPKAP1, KCNE2, OLR1, PASK, RIMS2, SLC48A1, BFAR, SLC26A6, SEC16A, HMGN2, RPL26, CTSK, GAB2, MEX3B, KCNJ10, WDR45, ATP6V1E2, RPL22, RAB27B, CREB1, RNFT2, PTN, GREM1, RAF1, CHMP1A, HOXD13, ENPP2, SMC1A, PRM3, ADTRP, PLEKHH2, WNK4, PRKACA, DCX, ADH1A, GRPEL2, GOLGA7, DVL1, FOXN1, OR8J1, NCOA1, OTOF, MFSD2A, NPPB, RPS17, DISC1, RBP2, PPIF, SEMA4D, HDAC7, CD209, BMP4, ROMO1, HK1, NLRP6, PGLYRP1, PRIMPOL, STAT5B, TAF1, LIMA1, SGTB, RYR2, C5AR1, RPS27L, CCR10, JPT2, FARP2, CADM1, FCGR2B, SLC8B1, FKBP1B, AKR1D1, OPN1MW, SLIT2, PITPNM2, EDNRB, RET, SOCS1, YAP1, ITGB1BP1, NLRP3, TERF2IP, LGI4, MRPS5, LCAT, CD274, H4C15, PLOD1, STK39, BICDL1, OPN1MW2, CALM1, FBXL15, RDX, CCDC38, OTOP1, C9orf72, RAB11B, USP51, CYP3A4, LCE7A, DNPH1, NDUFA9, CHP1, BCR, STAT3, CD7, TRAPPC11, TRIM46, ATP13A5, DLL4, CDC14B, GALNT11, FGFRL1, HNRNPC, SCN7A, NDUFB1, RPL36A, UQCRC2, USP47, HLA-DRB1, LEP, TUBGCP3, NEU4, SUPV3L1, ME1, UCHL1, SPIDR, CNOT10, GATA3, UNC13D, ARCN1, GNAI1, GSC, CDKN1C, RESF1, PPP3CA, DDX4, FZD10, BCL10, SNCG, FBXW11, SDHD, ARHGAP8, PAEP, RPS6, F13A1, EREG, CCL3, IL1A, NAIP, TP53, TRMT13, TAOK1, FCHO1, CEP120, VIL1, SIRT2, ZGLP1, IL33, SERPINE3, SLC38A11, TRIB3, NARS1, PGF, MEGF9, NOTCH4, NXT2, DECR2, SEMA4B, REM2, MUL1, NDUFA13, WNT5A, ZBTB16, MAP4, STXBP4, STK4, CD200, KGD4, MAGI1, CLTB, RAB7B, CGAS, CAV2, TOM1L2, INTS13, EPGN, SKAP1, NADK, NEDD1, STT3A, GJB5, DDX1, EPB41L1, SLC24A4, IFNB1, PARP10, NTSR1, RARB, GPI, SLC27A5, SARM1, MPL, CASP14, DNAI3, GRK7, DSCC1, TUBA1A, GSK3A, ZBP1, SCARB1, KCNA7, GRM5, MTBP, FIS1, CHMP6, GPX4, CLASP1, CARD9, HAPSTR1, NEO1, MAP2K2, HLA-DQA1, EGLN3, IRF7, TNF, CD47, TTLL4, GSK3B, CHKB, COX18, GPR15LG, PPP1R10, PLK3, LDHC, GPX1, SLC19A1, MYO9A, KDM3A, LAPTM5, SOX18, LY6H, IGF2BP1, GNB5, SMYD4, MDH2, SART3, OR1G1, ASTN1, B3GAT3, ISL1, CTNS, SLC39A14, USP38, ING2, SAP30L, ETAA1, LRRC27, M6PR, TFPT, BCAR3, NCOR1, MAGED1, SNAI2, NDUFV2, IL23R, ZFPM2, ELANE, CSTF2T, TBC1D5, VASN, IL1RAPL1, SEMA3C, KIF22, UNC13A, BMP6, NAA16, GRM1, GAS2L2, P2RX1, CFI, PARK7, SPTBN5, GRSF1, RUBCN, AURKB, DDX23, LRRC8C, CCL21, TRIM39, TRIM54, LUC7L2, HERC3, RNF220, HERPUD2, UGT1A1, RAB3B, DGKG, CCR1, FCER1G, GBE1, BOLA1, PRDM16, IKBKB, GAPVD1, FLNB, FEM1A, ODF2, DLX6, CSTL1, KCNIP4, CNOT11, UGCG, GCK, PTPN1, SCN5A, CNTNAP1, MAP2K1, HES1, PITPNM3, B4GALT5, PMEPA1, SEMA3E, FLCN, PFKFB1, DPM2, THOC2, GABRB1, BOK, CHRNB2, PFN2, HMG20B, B4GALT7, POU4F1, CD93, SLC25A22, NEDD4L, ASS1, COL4A5, MARK4, CACNA2D4, BRIP1, FOXO3, GLG1, CDKL5, SLC5A1, SLC4A1, SPTBN2, NAGLU, LRRTM1, IL9, IQGAP2, EFNB2, NAALAD2, CCL19, RAPGEF3, CRH, SLC25A17, THRB, XBP1, DAG1, DGKZ, MAK, SYT11, IL17A, ALG6, TRIM67, CEMIP2, NECTIN2, NPVF, ATP5F1A, UBXN7, JMJD8, CEACAM1, NPNT, EIF1B, SLC6A18, HPS1, XKR8, BPGM, REST, RC3H2, BNC1, PRPF6, DNAH1, MECP2, ZC3H12A, IFITM3, ILKAP, MAL, TRADD, PRKAA1, BRINP2, AQP8, FGD2, ATM, BSX, MYO19, CDH10, SCN1A, PRSS37, HBG1, PTGS1, SELP, CSF2, HID1, SMPD1, NUMA1, HOXA2, IGFBP5, QRFPR, DHH, SRRM4, MICALL2, ZBTB49, TPR, GNAI3, TBC1D20, EMILIN1, FOSL1, IL12B, MAOA, CD3G, GIMAP7, ATL2, BCL11A, FBN2, RMI1, DAB2IP, BTNL3, OGT, HTT, MAG, NRXN1, IL17F, SRGAP2C, HOXA7, CLCN2, CBLB, PACRG, CDH23, BARX2, FYN, FXYD5, PRG3, UBB, GPR27, TLR4, CLEC4G, IMMP2L, EHD2, KDM2B, ZDHHC7, RPL8, SHPRH, KCNIP3, BNIP3L, SGCB, NCKAP1L, DNAAF1, ARFRP1, ATOH1, CCNY, SHLD3, PLIN5, PLD1, PEX14, FHL2, LOX, KCNJ8, KAT7, MYL7, CCL23, PRKN, PBX3, JAKMIP1, ELP4, CDC25A, CCL11, CCZ1, DDRGK1, JAM3, THRA, FCRL3, CRHR1, ASTL, CSNK1D, MT-CO1, NPR2, DNAI1, FAM110C, IFNA10, NEK7, HSPA8, RASSF2, E2F6, RAC1, SPO11, SLC26A5, CCL18, CHRNB1, NQO1, SRPK2, CHD3, FKBP4, CHMP4C, H2AP, SPEF1, TRAIP, ENY2, CDC42EP5, DNAH5, VKORC1L1, CEBPA, KCTD21, SRF, PSMD10, IFNA21, BMP2, ARPC2, IL13RA2, CAPN3, TPM2, SRSF12, LRPPRC, CA6, DRC4, DNHD1, LMNB2, ENKD1, EGR3, SLC4A5, TMEM250, BCL6, SMARCC2, CPM, BAX, CARD10, VGLL4, KCNQ4, ATXN2, CCR2, LHX3, RNF14, GOPC, KAT2A, MYH3, USP40, PYDC5, ATP6V0A1, CDK1, KIF3A, LIMK1, EOMES, BMAL1, CASR, APOE, YY1, NTRK1, RGS13, TXNIP, DCAKD, ODAM, HAO2, SLC25A31, GALNT3, WNK1, PPARD, MASTL, PLA2G2E, CLU, CACNA1S, LILRB4, ARL6IP1, CALHM2, MEF2C, PROX1, CAV1, CAP1, LGALS9, KAT6A, LCLAT1, PLXNB3, GPR15, GIPR, CCNQ, CLDN3, CTNNB1, CFAP73, HMGB1, EIF3E, LUM, EEF2K, CCDC66, MID1IP1, BEST2, TENT4A, BAK1, METTL3, CAPRIN1, MAOB, CDK16, IL20, SHC3, CCDC68, TRPV1, KLHL1, ATP6V0C, KPNA6, AZU1, IFNA4, TSKU, GPRC5B, AXL, EFNA5, RBM4, SLC25A10, CRADD, METTL4, WDR70, MSL2, NDUFS5, AMBP, KCNK5, PXK, INIP, RAET1G, SLC6A4, MAVS, SHLD2, CHRM3, PSMD12, PEBP1, DUSP1, KRT78, RNASEK, S100A12, SCN10A, CLCC1, EMC10, FOXK2, DOCK2, RPL11, TNFAIP3, GTPBP1, CHRNA7, DRD4, CRYM, RACK1, CDY2B, SHMT2, PIK3CA, GHRHR, GABRG3, DPP10, IL22RA2, FOXA2, PRPF8, PDC, MAX, CNGA3, CD38, PARP14, HDAC5, B3GALT2, SFRP1, RBX1, HOXA1, CERS1, GLO1, DTNBP1, EDN1, COMP, SMPD3, AXIN1, TIGAR, EXTL2, KCNH8, MCM3AP, RPS7, CD36, CLEC14A, KCTD19, VEGFD, EHMT2, SLC4A8, PIK3R4, RAPGEF4, SP7, FGF8, NBN, DAPK3, FBXO43, SLC8A2, ATXN3, GBP5, GAPT, WNT11, CXCL12, FOXP3, CABS1, POP1, MRPS6, TNFSF4, ERBIN, GABRA2, DAPL1, ICAM1, PTPRS, FPR2, RLN2, OXR1, COLGALT2, KANK4, S100A11, GAK, MCF2L, ARHGEF16, METTL25B, EXOSC2, SOX10, LHX2, CHRM2, IFT81, CD74, DTWD1, GRM2, EGFL6, SMURF2, TCIRG1, PRKD3, INHBE, CYP1A1, ANO1, IL10RA, FCER2, NSMCE3, PECAM1, IRX5, NOTCH1, GOLGA4, ATP6V0A4, KCNU1, CX3CR1, PLA2G2F, COL2A1, DGKI, TMED1, PRKAG2, MAPK14, CHMP4B, FASN, BRME1, CH25H, PAK2, CCL26, SMARCAD1, CARD19, EPAS1, DLX5, DNAJB9, HAX1, CTSG, NPSR1, CSF3, ULK1, DPF3, PNKP, DHTKD1, AVIL, DOP1B, KAT5, TLR9, NKX3-1, GAA, FIRRM, PIGA, SMARCD2, GATA2, MDH1, CDC37, IL6, NCAPH2, CSF1R, USP17L2, CARD16, LGR4, CLCN4, SCART1, CHMP4A, RHOJ, MYO1D, FCAR, IFNK, RAD51, TAF8, CYP46A1, DNAJB2, NR0B1, MRM3, MMP24, KDM2A, G3BP1, KLHDC8B, RBP5, IFNA2, DDR1, RAB33B, TCAP, PRKAA2, GRIA3, ATAT1, CFTR, PHF20L1, POMK, TAF9, CANX, HTR2C, MOV10, SLC25A21, GUCY2C, DYNLT1, NOC2L, MAML3, SCN1B, SEMA3D, BCAN, FOXO1, LSM2, F2R, CCDC85B, CDCA7L, NPPC, IL2, FZD9, VIP, CD3E, CASK, NCAPD2, NDUFB9, EIF2A, RBFOX1, ENPP1, GAL3ST1, PLA2G3, PPP1R12A, DOK2, INSR, PLCE1, CNTN2, FAT3, CRACR2A, OPRK1, FGF9, TYR, RAMP2, CDKN1A, GDF11, LRFN2, KLF13, GRIN2C, GCM2, CCND1, MYH7, CRACD, PEX26, FPGS, NKX2-1, BRCC3, HES5, SAV1, CHEK1
